Paper: PMC10837749 (part 1 of 2)
Source: Rummagene, which extracts columns of genes from supplementary tables. Genes are given as human symbols even where the study used another organism, and not in the table's order.

Column: jamanetwopen-e2354433-s002.xls-eTable_4-Ensembl_ID
Genes (64): DNAJB1, RFC4, SNX9, ZNF331, RAVER2, C3orf52, FKBP4, HSPD1, CACYBP, NUDC, HACD3, TMOD2, ECI2, TGIF1, SRD5A3, RIMKLB, PEG10, CD83, NEK6, GPRASP1, BAG3, DPEP3, JUN, KLHL27, HSPA4, UBR1, HSP90AA1, EZR, CAMK1D, PFKM, PLAGL1, SERPINH1, DUSP2, SARAF, LRP2BP, CXCL8, ADAP1, HSP90AB1, MAFF, SYNM, B3GNT7, NR4A3, ZNF704, FBXO32, CABLES1, ICAM5, MBNL2, SIRPD, NKRF, AKAP5, PDE3B, RIPOR3, CXCR4, ZDHHC14, EREG, TMEM220, PPP1R16B, FAAH2, CHST13, ZBTB10, LAYN, HSPH1, TSPYL2, CLEC4A

Column: jamanetwopen-e2354433-s002.xls-eTable_5-Ensembl_ID
Genes (1438): CHI3L2, ARHGAP32, EARS2, DPY30, ZNFX1, ZNF416, METTL13, MTFP1, SYDE2, HSPA8, TAMALIN, TLE5, ZNF22, GCNT4, CSNK1G1, FAM169A, NLE1, ARF3, SYNGAP1, ABI2, GPATCH2L, DOCK5, IL32, BASP1, NME8, KPNA5, MAPK14, GLT1D1, KDM1A, ZBTB12, PPFIBP1, CD320, SELENOH, COX6B2, ITGA4, OSBPL2, ST6GALNAC3, FCMR, DIS3L, UNC119B, NR2E1, PRIM2, CACNA1H, LDLRAP1, SPEG, DYRK2, FPR2, NDEL1, CDC123, POLR3D, UXS1, FAM78A, TMEM141, CERS6, SIT1, MRPS12, FAABTP, TNK1, MARCKSL1, SOX18, NEMP1, NCKIPSD, NSFL1C, GOLGB1, CNOT11, MARS2, MRPL45, MCF2L, DCHS1, GOLGA8B, RNF111, BOP1, ZAP70, TAF6L, LAX1, ICAM2, ADH5, PAICS, LRFN3, MON1B, CSF3R, LCK, CD3E, SH3PXD2B, UGT2A3, SORBS3, RBM47, TMEM120B, EHMT2, TECPR2, C8orf33, FCGR2A, RPL35, SLC5A5, CSNK1E, VMP1, CMTM8, SLC35D1, ARHGAP26, BOLA1, TBXAS1, MEF2A, EBP, PPP2R5D, PBX4, CCDC167, ESYT1, DTD2, TJP3, BRD8, ENTR1, LHFPL5, EXD2, ALOX15B, TLE3, TET2, GATA3, MRPS35, ZEB2, NDUFV1, CAND1, ZNF554, VARS2, AUTS2, MSRA, BCL11B, FBXO44, PARP1, POU5F2, FBLN2, DVL2, NDRG2, PACSIN2, TM7SF2, EEF2, POLR1E, CAMK2D, IGSF22, STAP2, NR4A1, BANF1, RRS1, ADAMTS10, PCYT1A, URB1, NSUN7, RAB30, TMC8, SLC25A44, RPL22, SPPL2B, DYSF, CD58, GALM, TCEA3, ZNF404, CEACAM4, BCAT2, TTC16, MCM3, LY9, NSMCE1, THAP3, FANCM, CDK6, COL1A2, NOP53, MYO10, MERTK, CD47, PPIA, HELZ, HIP1R, TARBP2, CASD1, IL11RA, P2RY8, ADA, POR, RHBDD3, SNX1, AGBL2, ERBB3, TMEM204, HCLS1, RPL10, KIAA0232, NUP160, ATP6V0E2, PPAT, NRBF2, SLA, SLC2A4RG, ZNF33B, KLF7, ZNF438, RARG, IKZF2, CD44, ZFAND1, GCNT7, TBC1D4, LRRC45, SLC7A6, SBF2, EEF1B2, SPATA1, S100A11, PSPH, TYSND1, GOLGA7B, CTU2, ST6GALNAC1, ZNF827, SLC25A19, PLEKHA1, HSD17B8, ACTR6, CHD3, SCNN1D, DBP, DACH1, PPIE, TMSB15B, ATM, SSH1, EXTL2, CCT7, SMG1, SPTLC2, TRAPPC2L, KIF7, CD6, LIPN, GOLGA1, ELL, WDR89, SSTR3, GCSAM, B3GNT5, ESYT2, DNPEP, GRB10, SRSF12, SSRP1, DLL1, CD200R1, ID3, FAM209A, MRPS34, FAM20C, CHMP7, ATL1, TIPE1, SIAH3, TMEM161A, FIGNL1, SIRPG, RPS7, PATZ1, TRIM46, PPIH, TPM3, CTSH, IGFBP4, MTUS1, ZFYVE19, GAMT, USP3, GK3, NRG1, RTL10, PTPRE, SHD, MARCHF9, PLPP1, NT5C2, HACD3, BEX2, GNL3, RPL23A, TMTC3, NCDN, SERPINF1, DFFB, THAP11, CTDP1, PKNOX1, WDFY3, FAM43A, CASQ1, LRG1, TTC39B, AQP9, RPL18, ITPRIPL1, HIRIP3, ENTREP3, RUFY4, ATF6, TMEM120A, RAPGEF2, RPAP1, LRP5, SMIM30, UTP15, CYSLTR1, TBC1D14, SAE1, FBXO31, ANKUB1, TRPS1, ARFGAP3, NIPA1, PSTPIP2, ZNF559, RRP9, LDAF1, DNAJA3, HAGHL, RPL10A, NPTXR, TOMM7, RPS3, ZNF331, RCC1, CRK, GPER1, CMTM4, RUVBL1, MOCS2, SKIC3, ZNF681, GPR141, MS4A4A, CD200, SLMAP, WDR54, LYRM4, TCOF1, RASGRP1, CARD11, FOXJ1, STPG1, MLLT6, CCR7, IGIP, CACNA1I, TAFA2, SRGAP3, NELL2, MS4A6A, QDPR, ZC3H7B, CUTA, MTX3, RABIF, SPI1, LOC728743, LYRM1, HAPLN3, ALOX5AP, NDUFB2, VSIR, ENTPD6, APOBEC3A, NR2F6, MRPS21, ANKS1A, DENND11, PAFAH2, CD3G, CELF2, SV2A, CARS1, PLCG1, GJC2, RALA, ARHGAP39, CYRIB, PRR16, ATF7IP2, RBMS1, ZNF154, SNAPC1, ATP1A4, ANKS3, AR, PTPN12, MRM1, NF2, SELPLG, AP1G1, ISG20, IL4R, JPT1, JUN, SEMA4F, P4HTM, STX12, PANK1, SINHCAF, CPSF6, RPL34, AKAP5, MDH1, ATF3, BZW2, GIMAP5, PELP1, IMMP1L, SEPTIN6, JCHAIN, NME9, RAB27A, TMEM256, LRRN3, IGFBP2, PASK, TAOK3, PNPO, ATIC, ECH1, BAHD1, ANKRD26, BLMH, AKAP13, ZNF395, TMIGD2, PRMT7, BABAM2, GPRC5B, TMEM134, FUT8, ROBO1, FBN1, ITPKB, PHB1, RCVRN, FEZ2, RBM20, STMN1, LRRC18, NTHL1, DHRS9, GNAI3, MAP3K5, CHRNB1, PGD, SETDB2, RPL13, KAT8, DNAAF5, PPARG, LOC124904411, TRUB2, ZXDA, YBX2, RNF146, SIGIRR, RPS6, SEMA6C, TIMCC, TULP2, FAM117B, SEC61A2, RPS5, KIF1B, FAM151B, SOAT2, LRBA, RAB11FIP3, SPN, MTMR3, TSPAN16, VSIG1, GAB2, NLRP3, TMEM109, WDR3, AGFG1, CREB5, FBL, MAGED1, NUDT16, DFFA, UBA2, TRMT61B, ATXN1, KDM3B, PSD, RNASEH2B, ZBTB39, CC2D2A, LIG1, ORAI2, REPIN1, ZBTB42, RPL24, PURA, LGALS3BP, MAP3K9, C1QBP, PTPRK, SPDYA, NOA1, CCT4, FAM185A, CCR4, ACVR2B, CD8A, NSMCE4A, PIH1D1, NELFA, CHRFAM7A, NBEA, CEP41, PPP1CC, TMCC3, CFAP68, LARS1, ATP8B2, ELP2, PGAP2, MUTYH, SLC16A10, CLMN, SNRPN, AGFG2, BDH2, TEF, RASAL1, RPL6, LEF1, RPL19, GPC2, KLHL42, PRB4, HOXB4, AGPAT5, ENO2, SDK2, ARL2, EVL, CHEK2, GNB1L, NSRP1, MRPS26, SLC51A, EP300, ACD, MAFA, CLIP1, ZZZ3, AMN, SLC38A1, TMEM238, ZNF124, PKIA, RPS27A, KLHL3, YEATS4, EIF4G3, STMN3, POLR1B, ACSL4, ANKHD1, SSH2, DHX30, TTC27, SLC41A3, CD163L1, TBK1, UXT, RBPJ, RALGAPB, THEM6, RPS23, SLX9, PAXX, CNEP1R1, PYGO2, APRT, TSR1, FLT3LG, SPRY3, TMEM132D, NUDT16L1, PAQR8, TP53, METTL26, F5, SLC1A3, RPL7A, IFT140, SET, RPS14, SLC25A15, MRFAP1L2, ANKRD13B, POLRMT, SPG11, NOL11, WDR74, PRRG2, NPDC1, RHPN1, PHLDB3, ITK, HDDC2, ZNF343, UQCC2, PFN2, WDR18, PTCH1, WDR90, TMEM263, SMYD5, SERINC5, CPD, CD28, NYNRIN, TMED8, QTGAL, RPL15, RPSA, POLR2G, RFC5, CASP4, ALOX5, PLEKHA8, NR2C2AP, GPA33, GNB5, GTPBP8, TSEN15, MICU3, CD96, CLYBL, ZNF32, LOC124904542, ZNF584, CAD, SIRPA, MYLK3, TFAP4, NKRF, ACCS, RPS3A, UBXN2B, MCF2L2, ST6GAL1, NOS3, TESPA1, WDR75, ABLIM1, ALDH7A1, TAS2R46, AIM2, STK35, LGALS8, RPL7, TMEM260, HABP4, CD248, POLR3E, PTK7, FZD3, RPS16, MPHOSPH9, PRKACB, HPDL, FAHD2A, SIPA1L2, RPL32, PPP1R13B, DTYMK, GNAQ, GNG5, C12orf57, FNDC3B, PRXL2B, APH1B, OCIAD2, MIPEP, GDPD1, KLF12, SMYD3, THEMIS, FBXL14, LAT2, SACS, CPLANE2, DOK3, PRDM1, RPS15, DDX31, POLR1C, LANCL1, PHB2, CCDC174, NF1, HOOK1, RNF8, GOLGA6L9, CCDC106, PLCXD2, SLC35B2, ALPL, TOP1MT, NUMB, CIB1, CNNM1, AQP3, AGBL3, SGMS2, SHISAL2A, ANKRD46, RNF175, HMCES, GTF2I, EPS8L2, PRKAR1B, RPUSD2, EXOC6, ZNF853, ZNF354C, CACHD1, KLHL2, RNF13, PPP1R10, TDRD1, CCDC171, RTTN, IDH3A, IL10RB, MSH2, AATF, RPS18, CPNE5, SNPH, GEMIN5, HILPDA, ATXN10, LCMT2, FBXL13, SERPINB1, FAM222A, IFNG, CD3D, TXNDC2, ATP23, SLC4A1AP, FLYWCH1, G3BP1, ARFIP2, NOP56, PLB1, TMEM25, DACT3, VSIG4, RRAS2, UMODL1, CDON, BCAS4, SLC7A3, TBC1D8, SORT1, TMPRSS9, GAS7, DGAT2, DGCR6L, CPM, NAIP, ADGB, NOPCHAP1, SLC9A8, FSD1, SKP2, LDLRAD3, LSM2, RPLP0, LTBP4, PFAS, ADAMTS6, BPNT1, TET1, MCUB, XPO6, SPATA32, NOSIP, TNFRSF19, MICOS10, GALNT12, ASXL2, RCAN1, MTMR8, CLMB, FKBP5, AMIGO1, TMEM237, POLD2, NT5E, AXIN2, RHOU, FGFRL1, CCNJL, HAUS5, DIRAS1, HMGN4, SLC29A2, GPR107, IL1RAP, LSR, BEND5, PLIN5, B3GAT3, OSBPL9, TLR1, ATP11A, CDIP1, ZC3H3, PAFAH1B3, AKR1B1, MAGED2, BIN1, SOX12, RPL5, PLLP, CHSY1, AGO4, TRPC1, MACROH2A2, NNT, S100A9, LRRC8C, TIMM44, ACER3, DNAH17, SOX4, ITPA, MRPS23, RCC2, HIBADH, OR2B11, SRPK1, DPP7, SH2D1A, APBA3, PIK3C2B, KDM2B, DNTTIP1, MPRIP, DNPH1, JADE2, SLC9D1, MIF4GD, RAB7A, CR2, ELP1, SLC37A3, USP36, TSPAN11, ATG4C, CAMK4, PLEKHF1, RFX5, MAP4K1, FBXL6, UPP1, RNF149, AP3M2, SNX25, FCER1G, PCNX1, C1RL, ELOVL4, BUD23, TUBA3D, CD53, FAM194C, TMEM243, MGMT, URI1, PEBP1, NTMT1, SLC33A2, PDF, SLC41A1, LRRC17, VEGFB, CBX2, P2RY10, RPL36, HDHD3, MAP3K4, ADGRF3, THNSL1, GPAM, PITPNM2, BCL7A, CCZ1B, MTHFS, RPS4X, DEAF1, TCEAL8, PAAF1, IMPDH2, ZNF91, SLC12A6, CHPF, AGMAT, GMPR2, RPL23, PXK, OTULINL, ACSS1, APOBEC3F, SHMT1, KICS2, PIDD1, DICER1, CDCA7, SBK1, TRMT1, INF2, MRPS27, METTL17, KCNA3, GRWD1, CEP70, HRH2, ZNF10, NMT2, ZNF823, MAP3K1, STK3, IFNGR1, NUP43, CPSF1, RNASEH2C, NME3, DISP1, ABHD14B, PLEKHG5, TIMP4, TRIM28, ADCK2, GTPBP3, TRIM65, SERPINA1, TMEM14A, KAZN, YIPF1, KAT2A, RFC4, CEP97, COQ10A, BTN3A3, COMMD3, PLCXD1, MATK, PTRH2, FAM89A, PDSS1, ACTR3B, ZMYM3, RIPOR2, INSL3, EEF2K, APEX1, MRPS30, QPCTL, PLIN4, LPCAT3, TTC3, OSGEP, RAB25, E2F3, IRAG1, LYRM7, NME2, ASIC1, MME, LDHB, NAP1L3, SDR39U1, AKAP1, PSMB5, NABP1, CRY2, XPO1, NUDCD3, PHTF1, KCNE1, RPL37A, ATP9A, ANGEL1, SATB1, MREG, EPHA4, ZNF202, MOB3C, PFKFB4, ZNF391, DKK3, GATC, NIN, TMEM131, OLFML2B, LZTS2, MYC, TRABD2A, RGL1, MAN1C1, SCRN2, EEF1A1, SAMD15, CD5, OMG, DPH2, DDR1, TLR5, GK, KCNG3, TUFM, CFAP418, IMP3, ZNF287, WDR7, MAGEE1, ZBTB25, WDR6, EPHB6, SLC39A10, PGS1, MLKL, SLC39A4, CFLAR, POLR2H, ZNF48, MXRA7, FIG4, THYN1, LYPD3, DTX1, S100B, LPIN1, CD2, POMGNT2, IPO5, RNF125, TBC1D30, TSEN54, MEN1, GALNT2, ATP6V1C1, ANXA2R, FBLN7, LRRTM2, LACTB, IL27, MANEA, ICOS, COQ4, STK25, DUS3L, APPL2, NUBP2, FPR1, TEX264, DPYD, TRIB2, TECR, EIF4E3, GALNT14, ZNF589, RGMB, WSB1, ATAD1, SMAP2, MCTP2, RPS20, SVIL, MTR, ANO9, QTMAN, CNOT12, RETREG1, BUB3, FLVCR2, PPP1R14B, CAND2, PPM1K, CDC25B, STON1, TUBE1, SPOCK2, PYGB, GNAO1, KCNB1, CD226, TRIM25, ZC4H2, GTPBP6, DDX54, GPRASP2, ZNF485, SCAMP3, TMEM192, ALS2CL, CD8B, ZNF740, USP13, BCLAF3, IRAK3, JAKMIP2, WDR5, ZNF329, PMS1, GOLGA8A, NIFK, MR1, C9orf85, SLAIN1, RPS19, IFNAR1, FAR2, SLC36A1, PRPF19, NOB1, TRAT1, SIGMAR1, CEP295NL, UBIAD1, MICOS13, CD81, IRS1, UEVLD, C22orf39, ZMAT3, MRPS18B, ANAPC1, CD163, RAB23, KCNJ15, FBXO38, SOS2, MRPL38, HEATR6, MILR1, CCND2, SRM, CXCR2, TNFRSF25, PAWR, NOD2, NDUFA12, TIMM8A, ZNF783, EMILIN2, SNTA1, SHMT2, STK39, PDE6G, RCAN3, IFITM2, RPL9, SLC25A23, CACNA1E, ATP8A2, SALL2, LIMA1, CBR1, FSTL1, FAM114A1, C1orf159, NIPAL3, HYKK, HDAC4, HINT1, MYO7A, MTBP, MKNK1, NOG, SEPTIN1, SLC4A7, ENOPH1, LPXN, RMP64, NUPR1, ZNF407, GRAP, RPL13A, TLR4, LRRFIP2, ITM2A, CDH24, SEPTIN10, POLR2D, UQCC6, GPR17, TLR2, PRMT1, BOD1L1, CABYR, NPM3, MSL3, CARMIL2, PREX1, FBXL16, RPL39, LRATD2, BEX3, RGPD2, AHCYL2, LSM4, NPRL2, TNIK, SMPDL3A, TBL1X, FASTKD1, EIF3M, GPX7, ARHGAP15, ENTPD1, SERPINE2, SAMD10, DCTPP1, NIBAN1, LSM7, ITGA6, LETMD1, RUNX3, ZNF121, RALGAPA2, SUMF2, HPGD, RPS21, PCSK4, EI24, INSL6, CYP2U1, SH3YL1, VPS9D1, PLA2G12A, MDFIC, MRPL4, ZSWIM6, TLE2, ZDHHC15, ALDH1A2, ETS2, SPATC1L, ZBTB14, TPK1, MEOX1, SLX4, APBB1, RPS15A, GEMIN6, DPY19L3, TCAIM, C20orf96, EDAR, ITGA3, EGFL8, TMEM39A, NREP, ZNF263, ZNF711, TSPAN32, ZNF69, TGIF2, MBD2, ACBD4, KHK, MAMSTR, MANSC1, RPLP1, MAL, CARNS1, UBASH3A, PPA1, METTL3, ZNF571, PM20D2, LRRC14, TLR8, PIK3CB, PDLIM1, GPR174, DUT, CCDC134, FASTKD4, BTN3A2, ARL4C, ZNF512B, CWC25, DCXR, ACSL3, ULK3, BBS9, GYG1, EEIG1, RSAD1, FANCF, LIN7B, SLC39A14, TUBB4A, CDK4, AHCY, METTL1, ASPH, SAMD1, HSPBP1, USP18, TK2, DNAAF2, ADSL, ITGAE, PJA1, CCNK, DENND4C, KCTD17, NUP205, IGSF8, ZNF439, ITPR3, RSPO3, ZNF566, GAB3, ZMYND19, DTX3, SYNJ2, ZNF837, TC2N, MLX, IMP4, IL1R1, ZNF30, PEAK3, PDP2, RPL4, IRAK4, CCHCR1, MAGEH1, DCPS, CNKSR2, LYN, EPOP, C3orf52, BBS5, AMIGO2, ZNF445, CNPY4, PHGDH, CACUL1, FAU, ETS1, TRIM47, DENND3, SIGLEC9, NDST1, ADGRG2, PTPN2, RBBP4, ATP5MC1, ZNF74, SEPTIN11, COX11, SKAP1, MIEF1, MLLT1, PPP3CC, OXCT1, RPL3, MCMDC2, FPGS, LILRA6, PHF21A, ZNF428, AHDC1, TMEM165, CUX2, GIPC1, SOX8, TXNRD3, NFATC3, GAL3ST4, SLC12A2, CNST, ALCAM, FSD1L, WDR83, RTN4RL1, ZNF527, CFAP58, LRIG1, CD27, NPM1, KLHL25, ZNF57, HADH, HCK, FBXO41, ARHGAP12, ZNF550, DENND2D, PFKFB2, SH3GLB1, ZNF607, CENPX, TMEM223, RRP1B, SSR4, GRPEL2, PLAAT4, DGKE, EXT1, IL21R, SUCLG2, GIMAP7, SLC25A5, CAP1, ELP5, RIC8B, GPSM1, TBXA2R, RORC, KAT6A, ZNF275, CNGB1, SPIDR, CCT3, IFT22, RPS8, BTBD6

Column: jamanetwopen-e2354433-s002.xls-eTable_8-Ensembl_ID
Genes (1449): FBLN7, SIGIRR, FKBP5, CENPX, SPOCK2, SPATA32, ZNF200, EXTL2, SSR4, CCDC167, ANAPC1, MOB3C, PPAT, DENND3, MANEA, ADAMTS6, EARS2, STK35, BCAS4, SLC41A1, CDCA7, AQP3, SGMS2, NOD2, COX11, F5, EEF1B2, DRAM1, MS4A6A, GIGYF2, ZNF331, RNF175, KAT8, WDR83, HMGN4, RPL7A, FPGS, GALNT12, NOS3, MARCKSL1, LPXN, WDR74, GPA33, GOLGA1, EXT1, TMEM165, ST3GAL4, G3BP1, C8orf33, CHD7, MUTYH, RNASEH2C, NUPR1, ITPKB, FAM177A1, TUFM, TOMM7, IFNAR1, GNB1L, ATXN10, SLC4A1AP, CCR2, RAB30, AR, PSMB5, SLC38A1, GPR107, HAUS5, MKNK1, DGAT2, IL1RAP, DTX3, TTC3, DIRAS1, MSL3, SLC35D1, URI1, YEATS4, FBLN2, DDX31, PLB1, ZNF57, PDE6G, SELPLG, CAND2, CDON, UBASH3A, FBXL13, SYNJ1, APOBEC3A, DIS3L, DCPS, EPS8L2, ACD, FAM209A, CD96, NELL2, THYN1, EDAR, RAI2, ASXL2, SIRPG, IFNG, RUNX3, TECPR2, NR2F6, SMAP2, PLCXD1, IRS1, TBXA2R, AGMAT, SLC39A10, MTBP, SERPINF1, CD8A, GIMAP5, RRAS2, EIF4E3, RPS18, BCLAF3, AP3M2, BDH2, MTX3, PRIM2, TRIM47, TMEM25, CAMK2D, MON1B, DOK3, CD200R1, LRRC45, TMEM131, PSPH, PEBP1, KCNB1, ANKRD46, NUP43, TMTC3, FBL, IQGAP1, GALM, SMYD3, RPL18, NCDN, SNX1, DNAAF2, RFX5, TBC1D8, GAB2, QDPR, ATAD1, TAS2R40, GCSAM, PRMT7, GM2A, AP1G1, NDST1, CCR7, ZNF853, ABCE1, ATG4C, CRK, ZNF711, CSNK1G1, BIN1, LRATD2, TEF, ZNF395, AKAP1, STMN3, MARS2, TOP1MT, ZNF559, TMPRSS9, IFT140, GNAI3, TMCC3, PRDM1, PIDD1, TXNRD3, WDR54, LOXL1, ARFGAP3, GPRASP2, ARPC2, SLC35B2, CD81, CACNA1E, ABI2, NUDCD3, ALDH7A1, PRMT1, TRAPPC2L, IGFBP2, UTP15, CFAP68, ERLIN1, SYDE2, IL1R1, ATP23, VSIG1, MICU3, TLR5, ZNF287, FAABTP, WDR3, GPER1, RASAL1, IFT22, CBX2, DTYMK, SLX9, ARHGAP12, MIPEP, SYK, AGBL2, MAGEH1, RPL24, PTPN2, RRS1, MRPS27, POLR2D, CLIP1, RBPJ, GOLGA8A, FASTKD1, KAZN, C20orf96, UBIAD1, CD163, RABIF, CCDC171, IGFBP4, SORT1, GCNT4, LRFN3, RBBP4, NRG1, SLC37A3, C22orf39, SOAT2, CCT7, ADGB, CD44, RSPO3, TMEM161A, BCL11B, PRR14L, B3GNT5, TET2, KICS2, C3orf52, PFAS, CFAP58, RPL19, SERINC5, MIEF1, KLF7, CNGB1, ARF3, PPP1R13B, SRM, RTTN, GDPD1, IL4R, RPS15, DPY19L3, HSPBP1, BRD8, ERBB3, TBL1X, CMTM8, S100B, MTR, TMSB15B, FAHD2A, MICOS13, HOOK1, MCF2L2, ACSS1, RPL5, FEZ2, RPL39, LGALS3BP, NAIP, ARHGAP39, CARMIL2, NIPA1, SLC16A10, GOLGB1, PPP4R1, SBF2, SNPH, NDUFA12, ARHGAP26, BASP1, FPR2, RCAN1, TUBE1, PFN2, TULP2, NTHL1, RALA, SLC1A3, MRPS30, UXT, APH1B, PPIH, DDX43, TIMP4, S100A11, RSAD1, DNAH17, INSL3, WDR6, JAKMIP2, EPHB6, STK3, SAMD15, DTX1, UPP1, FAM43A, ATP2B4, CAB39, TAF6L, NR2E1, LPCAT3, CCNK, WIPF2, RBM20, RAB23, ZNF837, CNOT11, SORBS3, HADH, SKAP1, ATIC, TMED8, HAPLN3, WDR89, IKZF2, CCDC106, TMEM223, WDFY3, SSH1, BUD23, TMEM192, DNPH1, TRABD2A, ZNF439, CACUL1, SIPA1L2, AGO4, SYNGAP1, KLHL42, TSEN34, SACS, ITPR3, RPS3A, LRRK1, NIBAN1, RPUSD2, ANKHD1, CHI3L2, FBXL14, ADAMTS10, CPD, PATZ1, MLX, SATB1, LIG1, ATP13A3, COQ10A, RALB, ATP9A, ARFIP2, CDK6, PGD, TRIM28, GAL3ST4, MTUS1, EEIG1, CCHCR1, DYSF, IGSF8, NR4A1, SH3YL1, HDAC4, CNKSR2, MEF2A, AHDC1, LDLRAD3, PEAK3, RPL34, FAM114A1, CCDC134, VSIG4, BEX3, ENTR1, ZNF404, SEC61A2, ATP6V1C1, MTHFS, NSMAF, RNF146, SLC12A6, STMN1, SVIL, KPNA5, SLA, STAP2, SPRY3, PSEN1, SERPINE2, TTC16, CPNE5, ST6GALNAC1, PLAAT4, IL27, VPS9D1, FBXO31, LITAF, CEP41, AGBL3, DENND2D, ITGAE, RMP64, VMP1, CERS6, P2RY8, USP36, LCMT2, CD163L1, DFFA, WDR7, MARCHF9, MAGED2, LTBP4, RPL6, SCNN1D, DPY30, TNS3, ZNF550, MRPL28, EMILIN2, MSRA, LY9, SV2A, TPK1, CHRNB1, JPT1, EEF2K, GTPBP6, TNIK, GJC2, OSGEP, LATS2, SPATC1L, FCGR2A, LRRFIP2, ST6GALNAC3, FBXO41, RGPD2, FBN1, GALNT14, KDM5A, ZFYVE19, CDIP1, ZDHHC20, ZNF827, PCSK4, HSPA8, TMEM237, TAOK3, FAM20C, SNAPC1, CIB1, OSBPL9, PTRH2, SEMA4A, SLC25A44, ACTR3B, TECR, HELZ, APRT, RPL7, OR2B11, TSEN15, MATK, ACSL1, TUBA3D, RPL13, EP300, TRAT1, MAPK14, USP3, UQCC2, CASD1, SCAMP3, IRAK3, EEF1A1, ZNF823, APEX1, ICOS, ZNF681, ITM2A, RGL1, HIRIP3, ENO2, PAQR8, ATF3, ZNF74, MANSC1, SERPINH1, GRAP, POLR1E, RNF13, PTCH1, POLR1B, SRSF12, ZNF154, AKR1B1, APPL2, DUT, TBXAS1, ANKS1A, TLR2, NIFK, BOLA1, PPIA, BPNT1, CELF2, PFDN1, DOCK5, GK, SLC25A19, CNOT12, SLC33A2, DFFB, RPLP1, PDP2, CUX2, LOC124904411, SLC51A, ATP5MC1, STPG1, S100A9, LPIN1, ELP5, ZNFX1, CNEP1R1, DPH2, CCT3, MAP4, MAP3K1, PURA, P2RY10, NREP, KCNA3, PGS1, HAGHL, TIPE1, SPDYA, SLC36A1, FAM117B, PPP3CC, ARL11, MCF2L, YIPF1, AGFG1, ALPL, RPL10A, FCGR1A, QTGAL, PRXL2B, SERPINB1, UBA2, MTFP1, PLLP, AHCY, MREG, SERPINA1, TMEM204, NF1, POLD2, METTL3, TM7SF2, NPRL2, CC2D2A, CPSF1, CD27, FOXJ1, PSD, GCA, MAGEE1, CYSLTR1, PMS1, TK2, CYRIB, ZDHHC15, SINHCAF, SEMA6C, HPDL, SNRPN, RALGAPA2, DAZAP2, SH3PXD2B, KLHL3, TMEM39A, RPL22, ANXA2R, BCL7A, FBXO44, SETDB2, ZNF566, TIMM8A, SPG11, MYLK3, MS4A4A, ZNF202, GPC2, ZZZ3, RCAN3, RPS8, LIPN, COL1A2, PRKAR1B, POR, IL1R2, TRIM65, RPL3, GRPEL2, NDEL1, CPM, VEGFB, CHPF, SLC12A2, SEPTIN11, PHGDH, ITGA3, NOP56, CNIH4, MCUB, ZNF275, ZNF527, GNB5, ZNF407, POLR1C, CDC25B, VARS2, EIF3M, PARP4, FANCM, RPS14, VSIR, STK39, RHOG, ENOPH1, RAPGEF2, PLEKHA8, PXK, LIMA1, SOS2, HDHD3, TAMALIN, EEF2, SPEG, PPP2R5D, XRCC4, TRIB2, IRAK4, SOX8, MAP4K1, SIGLEC9, RPS16, TCAIM, IL10RB, POMGNT2, HEATR6, GTPBP3, NLRP12, RNF149, TSHZ3, ZMAT3, ELP1, ZNF512B, COQ4, RBM47, PDSS1, KCTD17, ERICH1, PLIN4, OLFML2B, RPL13A, MCC, ATL1, CD3E, NFIL3, SLC2A4RG, ZXDA, PLEKHA1, AMIGO2, IMP3, SLC29A2, ITSN2, RCVRN, ORAI2, SLC39A4, DBP, FAM151B, PCNX1, DEAF1, PPP1R14B, ZNF783, CD5, NEMP1, APBA3, KDM3B, TLE2, RIPOR2, BTBD9, PKIA, FZD3, LRRC17, POLR2H, UQCC6, THAP3, MYO10, KCNH7, LAT2, MDH1, TLE3, ZFYVE16, PDLIM1, GEMIN6, ANKS3, ZNF69, TSR1, QPCTL, RORC, CAND1, ZNF571, SLC39A14, MOCS2, FAM89A, PHTF1, CACNA1H, GPR174, TFAP4, RPS27A, CLMN, SLC6A6, ZNF445, CR2, EIF4G3, MCMDC2, SLC9D1, MRPS35, NFATC3, HIBADH, NUDT16, NSFL1C, LGALS8, KLHL2, RRP9, ICAM2, LAX1, TRMT1, IL11RA, NCKIPSD, TMEM238, ASIC1, ZMYND19, GPSM3, ZBTB25, SPI1, MBD6, PNPO, ATP8B2, USP18, RPL37A, PANK1, ABHD14B, DCTPP1, RHBDD3, MLLT1, RHOU, TYSND1, IFITM2, SLX4, MRPS23, BOD1L1, RPL10, CREB5, ACVR2B, FCER1G, LRBA, UGT2A3, PLEKHF1, PBX4, PIH1D1, PASK, DDX59, ANKRD13B, NRBF2, ISG20, CNNM1, CDK4, RAB11FIP3, PAWR, EI24, RFC4, HINT1, APOBEC3F, TGM4, CPLANE2, TEX264, P4HTM, NME3, KCNJ15, PHLDB3, CHSY1, BANF1, BCKDK, CD53, SKIC3, THEMIS, GMPR2, ELL, SUSD6, BLMH, SPN, SSRP1, FBXL16, CUTA, CYB5R4, POLR3D, MXRA7, MTMR14, TAFA2, TIMCC, DSE, ZNF438, SEMA3C, RAB27A, ITK, C1RL, ECHDC3, PAFAH1B3, DNTTIP1, NUBP2, IGIP, NIPAL3, WDR90, CDH26, SPIDR, CASP4, CLYBL, GCNT7, PXN, ENTPD6, ANKRD34B, SLC7A6, NPTXR, PHC2, BMAL1, ADCK2, ALOX5, NMT2, CMTM4, E2F3, SLC41A3, IL17RA, GNG5, GPSM1, CACNA1I, RPLP0, TMEM260, CEP97, NSMCE1, FAU, LHX4, FIG4, PFKFB4, CFAP418, RPL15, SLC4A7, PTK7, CD28, SPPL2B, LEF1, RPS3, SPATA1, LANCL1, PPA1, CST7, IL32, TTC27, INF2, PPP1R10, MME, CNST, CD58, SCRN2, GOLGA8B, SPTLC2, CUX1, FCMR, TMEM263, GNS, PKD2L2, CXCL16, NOSIP, GOLGA2, NT5E, PACSIN2, RUVBL1, SEPTIN10, HIP1R, ESYT1, RNASEH2B, GNL3, ARHGAP15, TIMP2, UMODL1, NPM1, NLRP3, CABYR, CCT4, CD2, SIRPA, LRRN3, JUN, LILRA6, NIN, LSR, TP53, PJA1, GIMAP7, ZFP36, SYNJ2, EPHA4, NDUFV1, POLRMT, MBD5, SOX12, TBK1, FANCF, PRRG2, SLC25A15, TBC1D4, NSMCE4A, USP13, PTPRE, SHMT2, KIF1B, TCEA3, SBK1, KHK, NDRG2, CYP2U1, ARHGAP32, PREX1, STON1, MACROH2A2, TCEAL8, NME9, HDDC2, ROBO1, SALL2, TMEM134, SLC7A3, MAGED1, KAT6A, MRPS12, TNFSF13B, HMCES, GPR141, ATP8A2, ZEB2, ACCS, STX12, RPS5, PPFIBP1, C9orf85, FLVCR2, NOPCHAP1, DNAJA3, SSH2, ATF6, IPO5, GALNT2, ZNF740, IDH3A, SUCLG2, ITPA, NAP1L3, ADA, SOX4, IMPDH2, OXCT1, PIK3CB, TBC1D14, RPL32, HILPDA, LOC124904542, DICER1, CAMSAP2, MRPS34, MAN1C1, QTMAN, DYRK2, GATA3, CTSH, KAT2A, LRP5, ABLIM1, RNF111, RETREG1, AKAP13, WDR75, C1QBP, PHF21A, MCM3, TESPA1, NKRF, METTL13, MRPS26, SEMA4F, NPM3, EXD2, RPSA, SH3GLB1, BABAM2, CARS1, FSD1, BTN3A2, ZNF33B, TMEM132D, PAM, TRPS1, SEPTIN1, KDM2B, PIK3C2B, ZBTB14, NNT, KDM1A, NELFA, PELI1, DENND11, RPL23, PAAF1, KLHL25, MGMT, CTU2, FPR1, PSTPIP2, FAM78A, THNSL1, RGMB, MR1, EMSY, LRRTM2, LRRC8C, ZAP70, RPS21, CD226, THEM6, CD3D, ALOX5AP, NPDC1, POLR2G, RNF32, ZNF30, ADAM9, PELP1, RAB7A, RPL35, SUMF2, SNX25, LRRC18, BUB3, CD248, AIM2, IFI16, ZC3H3, ZNF48, WSB1, FBXL5, FBXO38, REPIN1, RPS15A, CHMP7, CEP70, ACSL4, AMN, LSM4, PPP1R3B, XPO6, ITGA6, ZNF32, ADH5, DPP7, FNDC3B, PLIN5, AKAP5, ALOX15B, INSL6, HCLS1, MPRIP, CHD8, NOL11, IL21R, FSTL1, CD47, STK25, ANO9, HACD3, ALS2CL, ZBTB42, LYRM1, LSM7, SLC25A23, NLE1, ZC4H2, CR1, JADE2, ZNF10, ATF7IP2, TSPAN32, DNAAF5, CCR4, ECH1, LCK, DNPEP, TRIM46, TBC1D30, DCXR, MSH2, ELOVL4, PTPN12, NABP1, CBR1, GATC, SLC9A8, NUP160, POLR3E, PITPNM2, UEVLD, LYRM7, OMG, RTN4RL1, HPGD, PKNOX1, KCNG3, DUS3L, DENND4C, OTULINL, ZNF584, TMEM120A, LZTS2, MYC, IFNGR1, ACSL3, GAMT, MILR1, CD320, GPRC5B, PFKFB2, SAMD10, ITPRIPL1, PPARG, RPS19, NUMB, UBXN2B, SNTA1, CCNJL, PAICS, ALCAM, GOLGA7B, ANKUB1, MICOS10, FAM185A, GAB3, LDAF1, RPAP1, ST6GAL1, PLXDC2, RPS4X, ATXN1, NSUN7, MEOX1, ZNF391, LYN, CSNK1E, GPR17, PLEKHG5, RFC5, OSBPL2, RRP1B, LDHB, RNF8, TRUB2, TIPARP, C12orf57, TNFRSF19, MYO7A, CLASP1, DHRS9, FIGNL1, SLMAP, MED12L, KLF12, NOP53, RCC1, FASTKD4, NDUFB2, GNAO1, ROCK1, GYG1, PRKACB, ZNF428, SIAH3, CD3G, RPL9, NT5C2, RPS20, CAD, PAXX, ZNF263, DGKE, MIF4GD, ATM, PYGB, SUPT6H, RALGAPB, LRIG1, TLE5, SEC24C, BCAT2, TMIGD2, ATP6V0E2, GPX7, PGAP2, IRAG1, ANKRD26, AHCTF1, SET, RIPK1, MBOAT7, ARL4C, CLMB, PARP1, CACHD1, AMIGO1, AGFG2, NSRP1, ZNF343, RHPN1, GTPBP8, BZW2, DDX54, PCYT1A, RCC2, SLC25A5, TMEM243, PM20D2, MPHOSPH9, PYGO2, CD200, OPLAH, CCDC174, CAP1, ZNF485, METTL26, DCHS1, SLC5A5, ZNF329, FUT8, HABP4, TET1, CEACAM4, BAHD1, CEBPD, DPYD, ESYT2, ASPH, TMEM109, LYPD3, DKK3, ZBTB39, LHFPL5, AQP9, LACTB, AUTS2, NOG, ITGA4, ARRB2, GPATCH2L, MAFA, NBEA, TLR8, TSEN54, ACTR6, GAS7, EXOC6, PPM1K, GDAP2, RBMS1, DISP1, AXIN2, LDLRAP1, MEN1, ZNF121, TRMT61B, TSPAN16, NYNRIN, PLA2G12A, PPIE, KIAA0232, CDH24, SKP2, SAE1, PRPF19, ZMYM3, DHX30, NUDT16L1, GK3, NDRG1, ZNF22, RAB25, RASGRP1, TLR1, CASQ1, UNC119B, NTMT1, GNAQ, PDE5A, HYKK, RPL4, PHB1, GLT1D1, SLAIN1, RPS23, HRH2, OCIAD2, LIN7B, XPO1, RARG, ACER3, TC2N, TTC39B, CSF3R, IMMP1L, ZSWIM6, BEX2, KIF7, MCTP2, KCNE1, NOB1, SIGMAR1, PPP1CC, FAR2, EHMT2, MLKL, GRB10, PTPRK, GEM, CD6, CD8B, MAP3K9, RUFY4, CTDP1, TPM3, MRFAP1L2, CHEK2, URB1, GIPC1, ETS2, PLCXD2, DGCR6L, SMPDL3A, PLCG1, MAL, TMEM120B, CRY2, EVL, RPS7, CHD3, MAP3K4, ELP2, MDFIC, ETS1, TMC8, ULK3, TRIM25, ZNF354C, RGL4, CFLAR, TJP3, FSD1L, FAM169A, CDC123, ATP1A4, SMG1, ATP11A, SRPK1, TMEM14A, RPL36, SIT1, BTN3A3, MTMR3, ENTPD1, ALDH1A2, MTMR8, FAM194C, NR2C2AP, FGFRL1, MYH10, LRRC14, WDR5, RPS13, CAMK4, RPL23A, ADGRG2, SRGAP3, PHB2, GRWD1, CCZ1B, RPS6, ZNF91, COX6B2, UXS1, NUP205, MERTK, HCK, MBD2, APBB1, SMYD5, LARS1, HADHB, ZNF607, TNFRSF25, MAP3K5, RNF125, CXCR2, CPSF6, THAP11, YBX2
